Gene lists read by software from the paper's tables and supplementary files (Rummagene). Names were converted to human gene symbols, whatever the organism studied; row order is not kept.

Genes (11): CALCA, CCL11, CCL2, CCL5, IL10, IL13, IL17A, IL4, IL5, IL6, IL9
Column: v1.xml-Table_2-Unnamed_0

Paper: PMC4703331
